Paper: PMC4792926 (part 1 of 2)
Gene lists read by software from the paper's tables and supplementary files (Rummagene). Names were converted to human gene symbols, whatever the organism studied; row order is not kept.

Column: ncomms10810-s3.xlsx-list_1_G9a-dependent_E2_genes-gene
Caption: Supplementary Data 2Lists of genes and gene ontology (GO) analysis of G9a-dependent or PHF20-dependent E2 activated genes and the genes that are regulated by both G9a and PHF20
Genes (263): CLTC, PGR, RHOU, FOXF1, CHRM4, SULT2B1, NEFH, MN1, RAB31, GRK5, SHC4, SAMD15, NMRK1, RPP25, C1orf226, GREB1, SRGAP3, STC2, ZNF749, BHLHE41, HSPB8, CELSR2, DDX21, ATP11A, SERPINB9, ANKRD18B, CELSR1, NPTX1, RAPGEFL1, C3orf80, MUC16, MGAT3, TIFA, NARS2, NOS2, ERN1, ACTL10, HSD11B2, PHLDA1, KCNF1, TMEM26, RBM24, OSTF1, TSPEAR, SLC2A1, ZIC5, IL20, KCNC1, ULK3, PLEKHA7, GLDC, GPR135, DPY19L2, GSE1, CREB3L2, VWF, WWC1, NR0B2, ELF1, GNB1L, SYT13, CGNL1, ZDHHC22, P2RY2, SRRM2, CISH, PAX9, RAP1A, KLHL14, OTUD6B, ST8SIA6, TSKU, KIT, HOMER2, PPP2R5A, GRIK3, ZDHHC14, ELOVL2, SIAH2, ICOSLG, SNAI1, ISYNA1, FGFBP2, MAGI1, RHBDL1, CRYGS, SRFBP1, PPFIBP1, ZNF547, SNX24, STC1, MED13L, DNAH17, NR4A2, PTGES, MDN1, PLIN4, SYNDIG1, CILP2, JARID2, EMCN, P2RX2, FKBP4, NR1D1, CLMP, KBTBD6, CXCL12, TMEM64, IL17D, PCLO, NPY1R, AMER1, FZD7, PUS7, TMEM120B, C5AR2, WNT16, DGKE, HPDL, DKC1, PYCR3, PIM1, SLC24A3, LRRC56, TPD52L1, ZNF506, FGFRL1, MAT2A, AOC3, PLIN5, NHERF1, FASN, LRP4, JAK2, FJX1, KCTD12, ARF6, TFF1, PALB2, LENG9, TIAM1, MPPED2, CDC123, WHRN, HAS3, TMED8, SYT12, CCDC88C, ADAMTS12, MBOAT1, PITPNC1, SGK3, SRSF1, HLA-DRB1, PLEKHH1, CCND1, EPOP, CSPG4, SLC7A5, ZNF160, INPP5F, RASGRP1, NBPF1, IFITM10, FMN1, PEX11A, NT5DC3, FRAS1, ARC, SLITRK4, ZNF880, SMCO3, CNKSR3, EPHA10, FREM2, PHYKPL, URB2, ZNF587B, ECE1, POU3F1, TBC1D30, NAF1, AMZ1, SLC16A9, FOXC1, MAP6D1, ANXA9, ZNF460, PSD2, MSI2, DEPTOR, PPM1L, SYNE3, TUBA3E, GTF2H2C, NXNL2, NMUR1, UNC119, RBP3, NMNAT1, RET, HEATR3, ZNF703, EGR1, UST, PTP4A2, BHLHA15, MYBL1, HIPK2, RCL1, LOXL4, SECISBP2, PDCD11, LRG1, IGFBP4, SEMA3G, EGR3, NALF2, CA12, TUBA3D, CD83, PGLYRP2, FOS, FICD, FOXN1, VPS9D1, EEPD1, INSYN1, PADI3, IL17RB, ADAM12, CAP2, NOXRED1, RFLNB, TMEM164, IL2RB, XBP1, SSR1, TLR5, CXXC5, FGF18, CHDH, SRSF8, NHSL1, POLR1G, KAZN, DIRAS1, SLC35A2, ADRA2A, NCOR2, SLC22A5, SNAPC4, SMG1, BSN, GRM4, SCNN1G, PADI2, PYCR1, KCNK6, KCNK5, SLC5A5, CD44, SCNN1B

Column: ncomms10810-s3.xlsx-list_2_PHF20-dependent_E2_genes-gene
Caption: Supplementary Data 2Lists of genes and gene ontology (GO) analysis of G9a-dependent or PHF20-dependent E2 activated genes and the genes that are regulated by both G9a and PHF20
Genes (203): EGR3, TENM4, LOXL4, SYNDIG1, GRIK3, SLC5A5, TMEM26, NPY1R, ZNF462, IGFBP4, ISYNA1, KLF10, CELSR1, NHERF1, FMN1, OSTF1, RHOD, SMG1, KSR1, FOXC1, EGR1, PHLDA1, DYNLT3, FJX1, UTP20, PKDCC, UNC119, RET, CCN5, C12orf60, IL17RB, TMEM164, KCNK5, FRK, PSTPIP2, WWC1, ZNF703, TRIM9, GSE1, MARS2, TINCR, CELSR2, TUBA3D, BAG1, LRG1, HIPK2, MTHFD1L, HSD11B2, SIGLEC15, B4GALT1, EPOP, BIRC3, PLIN5, BSN, HPDL, RRS1, ELF1, KAZN, OXER1, MICAL2, SLC30A1, CHRM4, PSD2, FCRLB, DHRS3, SEMA3G, NR1D1, MUC16, SULT2B1, SPNS2, TIAM1, LIAT1, ATP11A, FGFBP2, AOC3, FASN, CISH, ADAMTS12, SMCO3, SEMA3B, GREB1, JAK2, KCNF1, DEPTOR, C6orf132, MYBL1, PADI3, PAK1IP1, TMEM64, BHLHE40, CYP4F3, STC2, ANXA9, SLC2A1, PLAAT3, MBOAT1, DAPK2, CXXC5, CA12, AMER1, GPR37L1, CXCL12, INSYN1, SLC22A5, CHDH, RBP3, SLC25A25, ENTPD3, TNFAIP3, VASN, NALF2, RASGRP1, SGK1, PLEKHH1, GLDC, RNF223, NR5A2, TH, RRP15, SLC7A5, TUBA3E, INHBB, WHRN, NMRK1, SHC4, SIAH2, FOXN1, RAPGEFL1, BCL3, NOL6, SPACA4, MSI2, PADI2, HLA-DRB1, PGR, DHX33, PIM1, GPR87, CILP2, GEMIN5, FHL2, TFF1, KCNC1, SNX24, KBTBD6, PPARGC1B, FAM89A, ARF6, LRFN1, VWF, INPP5F, NXNL2, ECE1, PRKAA2, RRP9, POU3F1, RBM24, C5AR2, SLC26A1, PTGES, MGAT3, SCNN1G, PPP1R3B, P2RY2, TPD52L1, MYBBP1A, P2RX2, CCDC88C, DLG5, HSPB8, FOXF1, KLF4, NEFH, ZNF587B, NT5DC3, SYT12, IL20, ZIC5, BHLHE41, SGK3, EEIG1, ADRA2A, PTPRE, SPRY4, ENDOD1, ERN1, ARL14, AMZ1, PRSS23, CLMP, SCNN1B, ITGA2, XBP1, SAMD12, PCDHA11, ADAM12, IRAK2, NCCRP1, SAMD15, ZDHHC22, ST8SIA6, KCNK6, ELOVL2

Column: ncomms10810-s3.xlsx-list3_G9a_PHF20-overlaps-gene
Caption: Supplementary Data 2Lists of genes and gene ontology (GO) analysis of G9a-dependent or PHF20-dependent E2 activated genes and the genes that are regulated by both G9a and PHF20
Genes (129): MSI2, SAMD15, SMG1, PGR, GRIK3, PLIN5, NPY1R, CILP2, ST8SIA6, PLEKHH1, AMZ1, SLC5A5, CCDC88C, NR1D1, ZNF703, INSYN1, FASN, RASGRP1, TMEM64, NHERF1, PHLDA1, ADRA2A, CXXC5, POU3F1, ANXA9, CELSR2, ZNF587B, DEPTOR, SIAH2, TMEM26, IL20, TPD52L1, HPDL, KCNC1, JAK2, MUC16, MGAT3, AOC3, RAPGEFL1, PIM1, TUBA3E, CISH, TIAM1, RET, BHLHE41, GSE1, NT5DC3, FOXF1, FOXC1, KCNF1, HSPB8, ADAMTS12, TFF1, ARF6, PADI2, XBP1, HLA-DRB1, C5AR2, WWC1, ELOVL2, SLC2A1, CHRM4, VWF, P2RX2, SEMA3G, SHC4, UNC119, OSTF1, CHDH, CXCL12, SCNN1B, NMRK1, FJX1, EPOP, FOXN1, PADI3, SYNDIG1, SNX24, CELSR1, IL17RB, FGFBP2, GLDC, HSD11B2, ZDHHC22, HIPK2, EGR1, NALF2, INPP5F, CA12, NXNL2, PSD2, SYT12, FMN1, BSN, SLC22A5, KCNK5, MYBL1, EGR3, PTGES, ELF1, SCNN1G, ZIC5, P2RY2, RBM24, CLMP, TUBA3D, SGK3, MBOAT1, LRG1, NEFH, STC2, ISYNA1, GREB1, SULT2B1, ADAM12, KBTBD6, WHRN, LOXL4, AMER1, ECE1, IGFBP4, SMCO3, ATP11A, KAZN, RBP3, KCNK6, TMEM164, SLC7A5, ERN1

Column: ncomms10810-s2.xlsx-list_1_E2-upregulated_genes-gene
Caption: Supplementary Data 1Lists of E2-activated genes and up- or down-regulated genes in G9a and PHF20 knockdown MCF-7 cells
Genes (613): C1orf226, SAMD15, POGK, NMRK1, SNX32, LIAT1, PUS7, HOMER2, IL17D, TGFA, FREM2, ZNF547, THBD, C3orf80, AMZ1, ALG2, WAS, CYP4F3, CHDH, SLC30A1, KANK1, DNLZ, SLC25A24, MTCL1, PLEKHH1, TRIM9, MAPKAPK2, GEMIN5, OSTF1, TIAM1, C3orf70, RAB31, HSPA8, FGFBP2, DIRAS1, SEC14L2, TMEM164, HSPA4, JCAD, ABTB2, CCND1, ARC, MPPED2, LXN, GPATCH4, NIFK, DHX37, PRSS23, HSPA5, NR5A2, PKDCC, INPP5F, MYEOV, HS3ST3B1, TFF1, DNAH17, SERPINB9, CGNL1, NPY1R, MSX1, SLITRK4, GPR37L1, ENTPD7, KRT15, SNX24, OXER1, DHX36, TRPC6, LRP4, CCNYL1, PHLDA2, ZNF160, GLDC, SNTA1, ICAM1, ASPHD2, PLCD3, SEMA3B, AHRR, SMCO3, PHF8, MYBBP1A, USP31, MARS2, PRAG1, RANBP2, SHC4, FLNB, SYTL4, MACC1, GPR135, ACTL8, INHBB, ECE2, GFPT1, SLC35A2, NR0B2, TMEM64, PLIN5, ZNF587B, COL16A1, RPGRIP1L, CDR2, RNF223, RHBDL1, RUNX2, ORAI2, PLIN4, ACTL10, ITGA2, ARHGAP26, MICAL2, LRFN1, PLEKHG4B, C12orf60, ZNF81, RRP9, MSI2, ADCY5, PEX11A, CHST10, TFE3, SIGLEC15, AMER1, ZNF221, LTV1, ATP11A, NMUR1, ALDH1B1, PPP2R5A, LIF, STX11, PPP4R4, DNAJB9, TUBA3D, LRRC4, TRAF3, NR1D1, TASOR2, ULK3, SLC27A4, MAT2A, WDR35, WARS1, SLC2A1, ULK1, FGFRL1, CSPG4, STC2, CELSR2, PPIL6, URB2, KCTD12, PLAAT3, SSR1, CCDC88C, FMN1, ZNF140, RPGR, AMER2, KIT, TSKU, TMEM120B, FLVCR2, POLR1A, PYGL, PYCR3, PUM2, GSE1, POU3F1, IL20, OSBPL6, DESI1, ARAP2, DIS3L2, MDN1, SMG1, SH3RF2, FRK, GNB1L, SLC7A1, UGT1A1, HAS3, PCDHA11, PPARGC1B, NOL6, CILP2, ZDHHC9, CAV1, HERC2, HS3ST1, CSK, BCL3, KAZN, IFITM10, UST, SNAI1, EMCN, ERN1, FBXW10B, TLR2, DNAJA4, KCNAB3, ZYX, KCNF1, TBC1D30, UBTD1, SDC2, LRFN4, RHOU, BMP7, NARS2, EIF5A2, CISH, TSPEAR, RAP1A, TNFRSF21, MRPL32, ZNF880, FOXF1, SLC25A25, UTP3, DPY19L2, KLHL21, NKX2-8, RARRES2, RAPGEFL1, MN1, MBOAT1, KLF10, FGF18, KCNK5, LRG1, JAK1, FOSL2, BMAL2, SYNDIG1, SAMD12, UNC119, BCL6, PRKCE, ARFGAP3, SPTBN1, WNT16, PADI2, SPOCD1, MYO10, RIN1, DLG5, ARMCX3, PGLYRP2, SLC16A6, NAB2, FOS, SLC22A5, COL12A1, SLC3A2, MYBL1, HIPK2, HEATR1, EGR3, INPP5A, URB1, CDC123, MARK3, MANEAL, SFMBT1, GSPT1, SRSF1, CHPF, ICOSLG, NAP1L5, PIM1, P2RX2, GRIK3, SPIDR, POLR1B, ELOVL2, HEG1, DLX2, TMEM178B, GRHL2, PHYKPL, ECE1, SGPP1, XPO5, KSR1, NOXRED1, NALF2, TINCR, TH, DHX33, POLR1G, NFKBIE, PAK1IP1, FAT4, LRRC56, AMPD2, PLEKHA7, PSPC1, SIAH2, GRM4, SCNN1G, EEPD1, NBPF4, SNAPC4, FCRLB, ZDHHC22, GALNT18, RRP12, SRSF8, PGM2, CELSR1, EOLA1, CYP1B1, TBKBP1, PADI3, PPM1L, LRATD1, TMEM26, BHLHE41, SCG2, FASN, SLC26A2, NBPF10, PGR, SGK1, OXTR, RFLNB, ADAMTS12, PRMT3, MAP6D1, FOXN1, CBS, JAK2, SRGAP3, STC1, BICD1, ZDHHC14, CLDN1, SLC7A5, RHOD, BHLHA15, RBP3, PPP1R3B, PRICKLE2, SEMA3G, CCDC86, SLC24A3, BSN, TSEN2, ST8SIA6, CXCL12, KCNK6, TENM4, CLMP, NHERF1, TRMT13, BYSL, CACNG4, WHRN, HOXC8, PRKAA2, ENDOD1, MTFP1, EEIG1, GREB1, KCNC1, NT5DC3, IL2RB, PPP2R2C, RET, FAM89A, MTHFD1L, CAV2, HERC1, PTP4A2, SURF6, PNO1, CD44, DNAH5, ENTPD3, CLTC, SLC12A4, TUBA3E, HSPB8, ANXA9, CA12, XBP1, CDC42EP1, INHBA, EPOP, MED13L, DDHD1, KDM4B, FOXC1, KCNIP4, MAP1B, NR6A1, NCCRP1, TLN2, SPRED2, NR4A2, WDR3, SCN1B, PTPRM, EPHA10, WWC1, GFPT2, DDX21, SYNE3, CYP1A1, ZNHIT6, SRFBP1, BIRC3, NPTX1, H4C8, NAF1, BHLHE40, ENTREP1, DCLK1, DAPK2, CCN1, CCN5, CAMK1D, NOS2, VPS9D1, PTGES, TBC1D3F, PSTPIP2, CACNG1, EN2, WDR43, MAP3K14, LOX, NF2, SECISBP2, ULBP2, TFAP2C, ADAM12, FBXW12, C5AR2, NXNL2, MGAT3, DUSP16, SLC7A11, MIEF1, CHAC1, BAG1, RASGRP1, TIFA, SPRED1, SLC25A22, SGK3, PALB2, ADRA2A, OTUD6B, EIF3M, TPM1, DUSP4, NHSL1, TMEM63C, ZNF506, PTPRH, SPRY4, ARL14, DOP1B, ANKH, SPNS2, PYCR1, P2RY2, FHL2, FRAS1, RBM24, SETBP1, TRIM47, IGF1R, HSD11B2, TCHH, CUEDC1, TNFAIP3, HEATR3, FJX1, LOXL4, PCLO, TMEM25, MUC5AC, KLHL14, VASN, PTPRE, TSPAN14, EIF3H, ARF6, AQP3, CARNMT1, XYLT1, CREB3L2, MLPH, ELF1, PAX9, JARID2, RRP15, KBTBD6, GADD45B, CNKSR3, FICD, DYNLT3, ZNF462, HBEGF, MALL, DHRS3, B4GALT1, IL17RB, GRK5, ISYNA1, SLC26A1, ZNF460, FKBP4, PPFIBP1, KRT80, SLC22A4, TMPRSS3, C17orf107, EGR1, NEFH, SLC16A1, SLC16A9, CXXC5, KLF4, TMED8, ZNF749, TNFRSF10A, PTP4A1, ADAMTS17, SLC5A5, FLAD1, DEPTOR, MACF1, ADCY9, ZIC5, GTF2H2C, THBS1, CD83, GTPBP4, DKC1, NMNAT1, ARHGAP42, VWF, GPR3, PITPNC1, DPH2, YRDC, PHLDA1, UTP20, CRYGS, KLF16, KRT9, FUT4, ACTN4, RCL1, LONRF2, CHRM4, C6orf132, ATP1B1, SYT13, GASK1B, NDUFAF4, VPS53, GPR87, MARCKSL1, LENG9, KLHL35, MUC16, CAP2, CBARP, NCOR2, CYP24A1, ZNF703, HLA-DRB1, WNT4, SRRM2, IGFBP4, ABCE1, SEMA3C, EPPK1, FAT1, LMCD1, FZD7, RPP25, IRAK2, AOC3, SSR3, INSYN1, SYT12, HPDL, MCF2L, PDCD11, SCNN1B, ANKRD18B, CPEB4, DGKE, RRS1, SYVN1, NBPF1, SPACA4, MAGI1, YARS1, TPD52L1, PSD2, SULT2B1, TLR5, ETFDH, ISG20L2

Column: ncomms10810-s2.xlsx-list_2_shG9a_down_genes-gene
Caption: Supplementary Data 1Lists of E2-activated genes and up- or down-regulated genes in G9a and PHF20 knockdown MCF-7 cells
Genes (1571): EEF1AKMT2, CHTF18, TMEM256, FGF18, ARL3, MTCL2, EMP2, OCIAD1, CCNB2, SMC3, PLEKHH1, DDIT3, KIF11, TUBGCP4, RAB31, CD47, SAMD15, THAP11, ZNF530, SCNN1B, AURKB, SYNE3, PPIG, FAM149B1, H3C3, SKP2, EFTUD2, RNASEH2A, DGKE, TUB, OTUD6B, PM20D2, IMP4, IQGAP3, GSTM3, KIFC1, FAM216A, RWDD2A, ZNF213, CASTOR1, TTR, GFRA1, HAUS3, ZNF428, CAT, CGREF1, CHRD, EXOSC6, RHBDD1, LMBR1, PCBD2, KIF4A, BDH1, SLC16A14, HELLS, PRR22, EDRF1, PMM2, SPG21, HDHD5, GPC5, PPM1M, TSPAN13, MKI67, ECE1, TSLIG1, PRKCD, SPANXD, CDCA8, SAG, SYT13, H2AJ, NOP58, ZNF460, SYNGR1, SRBD1, RAD18, ADCY1, EIF4B, APOBEC3B, DKC1, ZBTB2, ALDOC, ANKRD36B, SMUG1, SRSF7, C19orf73, RASL11A, GGH, ULK3, CINP, SRGAP2, ERN1, ZNF431, SOCS3, SVIP, PHLDA1, RGMB, MTR, UBL4A, C1orf226, HAGHL, PKN3, TIAM1, GREB1, GPD2, GID8, RARA, VWA2, PPFIBP1, PLXNB1, AP1B1, ARSK, RGS11, PPP2R3B, SORD, SNX33, ZNF100, ZNF732, SGO1, VKORC1L1, CDCA5, DENND4A, WASHC2C, EFHD1, NPTX1, NDC80, AP4M1, BUB1, H3C8, ZBTB24, PEX11A, IRX3, NOAZFP, CD164, CISD2, MCUB, DOT1L, CHST1, DHRS2, ZNF283, SYNE4, RAMP3, TTC33, HIP1, ZIC5, ORC6, WRAP53, FOXC1, MATN2, ZNF420, EPOR, PITPNC1, POU3F2, ZNF783, CA12, ERI2, PASK, NET1, STARD10, GSC, GABPB2, RSAD1, HNRNPA0, EPHA10, PTTG1, TOB1, SMIM45, FABP5, FRMD3, ZNF555, CSPG4, OXLD1, FBXO5, TEX19, PROCA1, CEP83, ADAT2, WNT2B, GLDC, TRIM24, SF3B3, NDRG2, KCNC1, ZBED3, ZNF749, SYNDIG1, PHKB, CKAP2, RECQL4, KCNE4, E2F2, TBC1D30, RFC3, PRR11, HS2ST1, TMTC1, TMSB15A, CLPX, INPP5F, ABHD14A-ACY1, BRI3BP, H2BC5, ZNF648, FAM156A, TRIP13, H4C12, TRIM59, SELENOP, GPR135, KAZN, RPL14, NEK8, PPIA, CELSR2, ZNF473, IMPDH2, H2AC25, LRRC19, ATAD5, ESCO2, INPP5J, ING5, HSD11B2, DKK1, MVD, MACROH2A2, GINS2, NXF1, NPAS3, TMEM115, ARRDC3, SUGP2, LRRFIP2, ASF1B, MINDY1, CIT, SIRT1, RIOK1, CNOT1, TCERG1, CYP4F22, SIM1, FGFBP2, SUV39H1, SIVA1, SOCS1, FZD4, NELFCD, PAX9, HES1, DIRAS1, ACYP2, MAT2A, DDX11, ELP4, NCOR2, NECAB1, PEBP1, ZNF114, ZNF83, STING1, HOOK1, MELK, FOXRED2, AOC3, IL2RB, IRS2, TFB2M, FANCM, RCC2, SYCE2, JUND, SYT12, GLTP, RPF2, CREB3L2, ZNF417, ZNF77, MICOS10, DEGS2, PSMC3IP, TIFA, ANKRA2, AR, TOP2A, CENPF, MRPS34, EMCN, ZNF544, KAZALD1, ZDHHC22, ZNF257, FAM78B, SRSF1, IRF9, TOP1MT, FGFBP3, EIF4G1, BCAP29, MELTF, CUL9, SNAI1, POU3F1, EHMT1, MECOM, BCL7B, ZNF558, PCDHB12, SAP30, PDXP, NDUFB2, GEMIN4, EBF4, NR4A2, KIF14, NBPF15, NMD3, SH3BP5, DMC1, TANGO6, RNF41, AARS1, STMN1, SLC25A40, FAM86B1, SLC35D4, RCOR2, SLC25A39, RPS24, SMG1, ANKRD18B, CLMP, MSL2, C18orf54, DPP8, ANAPC1, HSPB8, PHYKPL, TLE1, GART, PCDHGC3, USP48, IGFBP5, SH3BP1, ZNF569, OCEL1, NUDT8, SOX3, SGO2, AKAP1, KDM2B, CASKIN1, SMCO3, HIRIP3, HOXA5, DENR, PBK, PARP2, FOXK2, SDF4, CKS1B, PDS5B, FBXO45, SRSF8, NHSL1, TACC3, SRRT, TMEM223, NOP16, ZNF547, FOXN1, TFAM, RMDN1, H4C15, ANAPC5, PKDREJ, TEX15, TBC1D15, ZBTB35, MAPK8, YEATS4, TACC2, L3MBTL1, SLC37A4, MCEE, PHPT1, SMAD7, PBX1, AP3S2, SPDL1, DBF4B, PCNX4, NDUFC2, TTL, GMPS, RBL1, METTL26, MCMBP, RNF144A, WDHD1, ZCCHC18, KDM4C, CCDC34, PRDX2, CAMKMT, TK1, WFIKKN1, SRGAP3, METTL9, SOWAHB, MCM4, ZNF543, CCT5, SERF2, ZNF500, RCN3, ELAVL1, UHRF2, SPANXA1, SGK3, ZKSCAN8, NDUFB8, NHERF1, ZFP14, ZNF681, ARMCX4, SHH, ZNF492, RMI1, GARNL3, SLC27A5, ATP13A3, C15orf61, INHA, SPC25, DDX28, GPR158, NMNAT1, GRPR, PRAF2, CD2BP2, ACBD7, HMGN1, REEP5, HNRNPR, IRX5, TRIB2, CHAMP1, NEK2, PLIN5, PIF1, IPO13, ZNF256, USP1, PPP1R3E, SPAG5, LRG1, IMPA2, DNAJC9, PARD6B, TPH2, SCNN1G, CNTROB, DIRAS2, SLC29A1, ORC1, ATG16L2, TRIM28, AMIGO1, CHDH, SLC34A2, HLA-DRB1, SF3A3, CTDSPL2, SPRR1A, EGR3, ZNRF1, ADAM12, CES2, MDK, PDCD7, BAZ1B, MGAT3, SNRPA, RHOBTB3, USP51, LIN7A, KCNJ8, SLC17A7, CST3, LRFN2, PRIM1, FADS2, C6orf141, ARC, TMPO, DDX21, ARMC6, TPBG, TMEM238, SPATA9, CPSF6, ZNF550, PCSK2, LDHD, CCDC71, ZNF615, CLEC11A, HNRNPC, PDCD11, ATP11A, H3-3A, TSLIG3B, SMN2, VHL, SAYSD1, LRP2, WNT8B, CDC20, DSCC1, IFITM10, COX5A, GPHA2, WDR97, SLF1, SMC1A, CDK1, YJEFN3, PADI3, ZNF432, JTB, COX7A2L, PCNA, ARID1B, CSTA, XRCC3, MAX, TRMT10C, MAP6D1, PYGO1, ENHO, SMIM15, HSD17B11, GMPPB, GAS2L3, ZNF891, ZCCHC17, LAPTM4B, DNPH1, TUBA3D, DPP7, MCM3, RASGRP1, MCM2, VCP, CCDC85B, H2AC20, WNT16, SLC25A10, PCDHGA9, OR2B6, CNIH4, PRKAR2B, HMBS, ATF7IP2, KCNK5, INKA2, CXCL12, RAD54L, MYBL2, KLHL14, ENDOV, ZNF263, DSN1, DCXR, RBM39, JAK2, FMN1, TMEM221, HUNK, TM7SF2, TIMM8A, THOC2, NEIL3, TBX2, PLD6, ZNF587B, DHRS12, RAD21, RFC4, AP1S2, BAG3, KRI1, SLC6A14, TONSL, IGFBP4, OIP5, NMRK1, ZNF419, CNOT10, ALDH7A1, CHRM4, ZNF98, DEPDC1B, ALX4, TRPC1, MAN1C1, BSN, LDOC1, ESPL1, ANXA9, ZNF566, EIF1AX, GPAM, SACK1D, NSD1, FAM120C, PDK3, ARL4A, SETD6, PPAT, KLHL11, PMM1, DTYMK, SMC4, PCDHGB7, GPR75, POLD3, TFF1, SUMO2, XRCC2, EEF1G, HCAR1, ELF1, ALDH6A1, SOBP, ZFYVE19, SLC16A2, ZNF785, FTO, GID4, ARHGAP11A, MCCC2, ZBTB9, SLC2A1, PALB2, RUMY1, RCL1, TNFRSF11B, SERPINB9, PHF19, SLC25A37, ATG3, GNG7, H2BC17, ALKBH2, SEH1L, ZNF714, PCBP1, BHLHE41, RFLNB, SHCBP1, POP7, ISOC1, MMS22L, RUVBL1, TICRR, ZFPM1, PPP1R3D, NCAM2, PALM2AKAP2, CHRNB2, CYP27B1, BCL7A, SSR1, ZWINT, ZNF879, ZC3H10, CKS2, UBE2G2, GNB1L, LSM4, LPIN1, PCID2, ZDHHC6, RPP25, PADI2, NXPH3, GAA, RUMY2, RTN4RL1, PLIN4, ISYNA1, CDH26, NDE1, MBD4, ENTR1, TOM1L1, SCD5, RBP3, SLC35A2, GINS1, GRTP1, LOXL4, BCS1L, GTF2IRD2B, SH2B3, MRPL52, EPOP, ZNF627, GINS3, RCCD1, LRP4, KIF18A, GPBP1, RSL24D1, GRK5, RUMY3, KLHL15, PLK1, SLC4A3, UGCG, DCAF17, CTU1, FOXM1, POLD2, COMMD10, C5, IFT38, ZNF160, TLK2, ELOVL2, ZNF730, POM121C, XBP1, CYP20A1, METTL21A, NACAD, PLEKHA1, BLOC1S3, URB2, FUBP1, ZNF724, DESI2, ZNF57, TMBIM4, PPM1L, PPP4R3B, DDX51, SPC24, BRICD5, ECI1, ESR1, ICOSLG, RFXAP, ANKRD36, ZNF790, TUBA3E, TMED8, NUDT21, APPL1, PCYOX1, ICAM5, CHD9, H1-5, NCKAP5, IFI44L, EXOSC9, LRRC56, NOB1, ZNF695, COA7, RBM24, MED13L, GPR139, ARHGDIG, FASN, PFAS, WRN, DOP1A, POLQ, IRS1, HDDC3, COPS8, RFT1, MRPS26, ZIC2, P2RX2, SERBP1, UNG, ITPK1, PDP2, SYNCRIP, SLC39A4, HTRA1, MTBP, CSTF2T, KCNK13, CENPV, GNG13, MCM5, WDR89, FAM20B, ZNF442, OXCT1, SMARCE1, NT5DC3, FBXL22, DSCAM, PCDHGA8, PAGR1, HAUS7, CISD1, CCNB1, RAMP1, TMEM97, MIS18BP1, IFT122, DCBLD2, SLITRK4, CHAF1A, PTP4A2, PYCR1, MSI2, ZNF239, EPM2AIP1, ZNF845, CXXC5, KIAA1958, NPNT, ZNF195, PGR, NPAT, BAMBI, FBP1, ADRA2A, PELI1, MDN1, MOCOS, ATP1A1, ZNF607, TBC1D12, GAMT, WDR6, TAS2R14, PARS2, TSSK6, ZNF75A, H4C14, DUSP2, ALKBH5, PLLP, ZNF529, SAMD1, TMIE, PTPRG, SENP3, HMGB3, IGDCC3, SMIM14, ZNF85, C17orf58, INTS5, NDFIP1, HLF, SECISBP2, GLUL, PTMA, CRYGS, POLR2A, HAUS2, HES6, VPS26B, PCLAF, ALDH9A1, RNASE10, DCPH1, CCDC57, ACSBG2, TMEM70, LARS1, TFDP1, DDX42, SEMA3G, KRTCAP3, FDXR, H3C10, CYB5D1, MPPED2, RASAL3, TMEM64, H1-0, LINGO1, TIMELESS, MUC16, ZYG11A, RESF1, H4C11, SLC2A4RG, DEPDC1, THEM4, ZNF703, GLRX, ZFP1, GRK4, RHBDL1, THEM6, NARS2, H2AX, NUP188, RAB3IP, ZMIZ1, NOP56, ZBTB10, AMFR, CCND1, VWF, HAUS1, ASPM, UBP1, ZNF519, XPO1, COQ8A, ELOVL3, SRSF2, NAF1, MDM4, NXT1, FKBP11, RRM2, TIMM13, SSRP1, PPIF, HDAC11, MCM6, SELENOI, PLEKHA7, SNIP1, GRIK3, GPX4, THRSP, GPATCH2, CCDC12, TCFL5, UNC119, CENPU, MPHOSPH9, MALRD1, IMP3, LUC7L3, TMEM164, TUSC1, LDAH, UBE2S, ZSCAN5A, TST, TMEM213, ASCL2, PRKX, FKBP4, DHX34, SUB1, RBBP8, SRRM2, DCDC2, MCM10, TATDN2, GUSB, U2SURP, OSTF1, DGKZ, MED17, ZNF614, BBS4, DUSP28, DOK6, SRSF3, FN3K, TOB2, ARL1, SERTAD2, PCLO, KCNF1, ACKR3, MME, CDCA3, TTC5, H3C2, COA1, MDH2, STC2, CD44, PRC1, SUPT16H, TEX30, CLMB, DOCK1, JAK3, MPST, B4GALNT3, CCDC106, MYBL1, ZNF14, EME1, SLC24A3, MACF1, TAF6, B4GALT2, NBEAL2, ARL2, FADS1, CHEK1, DHRS1, FJX1, SEC22A, ELOVL6, ESD, AMZ1, METTL2B, CISH, ODF2, USP19, CABLES1, TMEM267, DNAH17, THAP9, PGP, SPANXC, EIF4E, C21orf58, HMGN2, DBF4, AXIN1, NMUR1, SLC30A5, TUBB8, PROB1, SELENBP1, KICS2, TUBE1, FANCI, ZNF318, CASTOR2, NANOS1, SLC16A9, ADI1, LAGE3, ZNF354C, TMED10, CBX5, INCENP, WDR5B, A4GALT, MAN2A2, KIAA0930, CWC15, RFWD3, DIDO1, SUSD2, FIGNL1, SFXN5, BHLHA15, TPD52L1, NRDC, MND1, C19orf25, TSEN54, ARMC9, HNRNPA1, INTS15, TRMT5, ASTL, TTF2, TSPEAR, ARHGAP11B, AMH, ZNF367, UBE2C, TSEN34, DLX3, CDKL1, HACD3, PAXBP1, E2F1, TOMM20, FRAT1, TKFC, HASPIN, CASZ1, WWC1, RAD51C, BUB3, NIP7, KRT24, CFAP97, CDC6, CGNL1, POLI, DDX39A, ZNF813, LACTB2, MANEA, RORC, SMTNL2, CFAP126, PCDHB13, PAICS, C3orf80, GLTPD2, ZNF416, TSKU, UPF3A, ZNF525, ACTL10, ZNF880, MESP1, FREM2, KIT, L2HGDH, CHPT1, CAAP1, JARID2, GSTM4, NCR3LG1, NEFH, SUSD4, KRT222, POGLUT1, BEST4, ZNRF3, NUP155, MSANTD1, FZD7, WDR4, HMGB1, SIGIRR, NOXRED1, HMGCS1, ZNF480, H2AZ2, ELP2, CPSF4, TDP1, HMGCR, IPO4, TBXA2R, KBTBD6, FRAS1, GALK2, HEATR3, FH, ST8SIA6, PRPS2, NPY1R, ZNF443, G2E3, RSKR, MCM7, ZNF670, PSD2, KIAA0753, CABLES2, CELSR1, SIX1, TTLL12, JPT1, ZNF286A, ALG8, CILP, LENG9, LIG3, CEP43, RPRD1A, FOS, FOXI1, FZD8, HLA-DRB5, HAS3, COPS9, ANTXR1, POLE, ZNF672, THAP5, FANCG, CNKSR3, THUMPD3, ODC1, PCDHA9, TMA16, NR1D1, MAPK13, FBXW8, MEGF9, NKAPD1, XYLT2, TBX4, ATF1, EMX1, ZNF397, PDCD10, CBY3, CCDC88C, KIF26A, HNRNPUL2, RNF168, FTSJ3, ARHGAP44, SFPQ, OAZ1, IL17D, MAGI1, UMPS, LRRC26, TXNDC16, H2BC26, BCAM, BCAT2, SPCS2, SYT7, USP45, RPS8, PARP16, SNRNP48, MREG, GTPBP3, PMS2, OSGEP, RNASEH2B, CDT1, PPP6R2, TMEM42, ZNF616, UCK2, VNN1, KRT6B, OSTC, ZNF584, MIS18A, GMEB1, TMEM209, ELMOD2, CDCA4, TCOF1, INSYN1, RAB3B, MPHOSPH10, SAPCD2, CCDC88A, SFXN2, ANKRD18A, RFPL4A, SLC35E2B, DNA2, P2RY2, SRSF11, SYCE1L, YKT6, CLTC, NEK4, OAZ2, NRG4, ARL6IP1, CDK4, NOM1, DAGLB, CEP55, MBTD1, KCTD12, NEU3, HSPA4L, NDUFAF3, PHF6, NAP1L1, MFAP2, PAIP1, ZBTB45, FICD, A1BG, NAPRT, ATPSCKMT, UST, NALF2, PRPF19, IL20, H1-10, IRAK4, DPH6, KIF22, SPMIP5, PLBD1, TMEM9, SLC25A15, KRT13, PCDHB15, RRAGD, MRPS21, HMGB2, SLC39A6, CDK2, DBP, PRLR, UBAP1L, SMNDC1, NOS2, SLITRK1, PBX4, CDCA2, GON7, COL9A2, SIAH2, GPR160, OR2A7, IVD, CCNA2, VEGFB, SP1, AGBL5, PDE3B, GNA14, NCAPG2, RGS6, H2AC8, STC1, NRARP, ITGB5, POLR2H, MRPL16, MRPL34, AURKA, MCRIP2, NUCLEOLIN, ZNF829, BBC3, CDC123, SOX18, NPRL3, HAUS5, ADGRD1, WDCP, TDRD1, SCUBE2, SLC39A3, HOMER2, PPP2R5A, CYP4F11, DUT, SNX24, ERVMER34-1, PRRT2, C12orf57, AGR3, ATP5MJ, OGFOD1, IRF2BP1, GATA3, RPS26, FBXO39, FOXF1, TLCD1, ADAMTS12, SULT2B1, PREX1, DDX50, ZNF398, NR0B2, ZNF639, ZNF84, NCBP1, RNASEH2C, CCDC183, PGLYRP2, LCMT2, RPL21, H2BC9, HEPHL1, RAB11FIP4, SQLE, SCAMP1, PGS1, WDR76, H1-3, FBL, DNAJC12, ARF6, SCAMP2, SF1, NUP210, RHOU, TOPBP1, ZNF440, NR2C2AP, CEP78, SHC4, RNF130, MAD2L1, RPS15, FARP1, CAMKK2, NUDT3, SRSF10, PAN2, DEPTOR, ACP3, CCDC125, NPPC, KPNA2, ZNF486, SNAPC4, HPDL, PTGES, CHAF1B, FNBP4, CAP2, PIP4K2A, RAB39B, GMCL1, BRAF, DEPDC5, PLGRKT, BRIX1, SCD, FEN1, TMEM120B, RPLP0, PCDHGB1, PPP2R2D, CIAO1, RAB30, BTBD2, SCAF11, EPHA8, DPY19L2, POLR1G, KIF18B, BARX2, ZNF506, RSBN1, LARP7, ZG16B, CD83, IMPACT, ZNF275, XPOT, TIGD1, HCAR2, MN1, RAP1A, WDR41, F8, KCNK6, EIF4A3, DTL, SLC9B2, NXNL2, COL18A1, MBOAT1, TWSG1, MIB2, ZNF17, NASP, TPP2, SLC39A11, GPC4, TROAP, TLR5, CILP2, UPK3A, RAPGEFL1, SERPINH1, PIM1, IFT57, C3orf62, TYSND1, MBLAC2, MAPKAPK5, SRD5A3, ICAM3, CCDC78, FGFRL1, GGT6, CEP15, VAMP3, TRMU, WHRN, MRFAP1, CIMIP5, THOC6, SLC38A2, RNF138, POLA2, CMBL, IL17RB, SLC6A6, C5AR2, NRTN, GSE1, LSS, ZDHHC14, TIGD3, SLC33A1, TENM3, TRA2B, ZFP36L2, SLC25A1, HIBADH, ENOSF1, TMEM26, STK11, SIX2, SLC5A5, KBTBD7, ALG10, RAB27A, CHAC2, AMER1, NAPB, ADGRA3, RAD17, TEF, RET, PRP4K, NUP93, C10orf95, NTHL1, ARFGEF1, UBE2T, TM4SF1, RHOB, XK, GTSE1, LYRM7, MT1F, MZT1, EGR1, GABPB1, LZTS2, BCL2, SRFBP1, DEK, HIPK2, DHTKD1, PHETA2, PUS7, PYCR3, FLVCR1, NUDCD1, GRM4, ABCA3, FRAT2, GTF2H2C, COX6C, NBPF1, LMLN, VPS9D1, EEPD1, POLD1, SLC7A5, TPGS2, TRPM7, SLC22A5, SAXO6, PGM3, TMEM258, UFSP1, MSI1, EXOSC2, SPANXA2, TYK2, RUMY4, SGCG
